Paper: PMC4482623 (part 18 of 41)
Source: Rummagene, which extracts columns of genes from supplementary tables. Genes are given as human symbols even where the study used another organism, and not in the table's order.

Column: pone.0130743.s008.xls-Top_25-Unnamed_14
Genes (1571): AARS1 ABCD3 ABCE1 ABCF1 ABCF2 ABCF3 ABL1 ABLIM1 ACACA ACLY ACSL4 ACTB ACTBL2 ACTC1 ACTG1 ACTL6A ACTN1 ACTN4 ACTR10 ACTR1A ACTR2 ACTR3 ACVR1 ADD1 ADNP ADRM1 AEBP2 AFDN AGK AGO2 AGPAT5 AGRN AHCTF1 AHI1 AHNAK AHSA1 AKAP1 AKAP8 AKT1 ALB ALDH18A1 ALDOA ALYREF ANAPC7 ANKFY1 ANLN ANP32B ANXA2 ANXA5 ANXA7 AP1B1 AP1G1 AP1M1 AP2A1 AP2A2 AP2B1 AP2M1 AP2S1 AP3B1 AP3D1 APC APEX1 APH1A APH1B APP APPL1 APRT AQR AR ARCN1 ARF3 ARF4 ARF6 ARHGAP1 ARHGAP32 ARHGDIA ARHGEF2 ARHGEF6 ARHGEF7 ARID1A ARL1 ARL2 ARL8B ARPC1B ARPC2 ARPC3 ARPC4 ARPC5 ARPC5L AS3MT ASAP1 ASCC3 ASH2L ASNS ATAD2 ATAD3A ATF2 ATIC ATM ATP1A1 ATP2A2 ATP5F1A ATP5F1B ATP5F1C ATP5ME ATP5MF ATP5MG ATP5MK ATP5PO ATP6V0A1 ATP6V0C ATP6V0D1 ATP6V1A ATP6V1C1 ATP6V1H ATR ATXN10 ATXN2 ATXN3 AURKA AXIN1 BAG2 BAG6 BAX BAZ1A BAZ1B BCL2 BCL2L11 BCL3 BCLAF1 BCR BID BIRC3 BIRC6 BMAL1 BMI1 BMP2K BMPR1B BOLA2 BOP1 BPNT1 BPTF BRAF BRCA1 BRIX1 BTRC BUB3 BZW1 CACNB4 CACYBP CALM1 CALU CAMK1 CAMK2A CAMK2B CAMK2D CAND1 CAND2 CAPN1 CAPN2 CAPN6 CAPNS1 CAPZA1 CAPZA2 CAPZB CARM1 CASP3 CASP8 CAV1 CBL CBLB CBR1 CBX1 CBX3 CBX8 CCAR1 CCNB1 CCND1 CCNE1 CCNG1 CCT2 CCT3 CCT4 CCT5 CCT6A CCT7 CCT8 CD2AP CDC20 CDC27 CDC42BPB CDC42BPG CDC5L CDH1 CDH2 CDIPT CDK1 CDK2 CDK4 CDKN1A CDKN1B CDKN2A CEBPA CEBPB CEBPZ CEP290 CFL1 CFLAR CFTR CGN CGNL1 CHCHD3 CHD4 CHD5 CHD7 CHEK2 CHL1 CHMP1A CHMP2A CISH CKAP4 CKAP5 CKB CLIC1 CLINT1 CLIP1 CLK3 CLTC CNDP2 CNN3 CNOT1 CNP COL4A1 COL4A2 COLGALT1 COMMD3 COPA COPB1 COPB2 COPG1 COPS2 COPS3 COPS8 COPZ1 CORO1B CORO1C COTL1 COX15 COX6C COXFA4 CPNE6 CPSF1 CPSF2 CPSF3 CPSF4 CPSF6 CREBBP CRK CRKL CRNKL1 CROCC CRY1 CSE1L CSF1R CSNK1A1 CSNK1E CSNK2A1 CSRP1 CSRP2 CTBP1 CTBP2 CTCF CTNNA1 CTNNB1 CTNND1 CTPS1 CTTN CTU1 CUBN CUL1 CUL2 CUL3 CUL4A CUL4B CUL7 CWC22 CYFIP1 CYLD DAB1 DAB2 DAPK1 DARS1 DAXX DBN1 DBT DCAF1 DCAF13 DCAF7 DCAKD DCTN1 DCTN5 DDB1 DDOST DDX1 DDX10 DDX17 DDX18 DDX19A DDX21 DDX24 DDX27 DDX39A DDX39B DDX3X DDX41 DDX42 DDX47 DDX5 DDX50 DDX51 DDX52 DDX54 DDX56 DDX6 DERL1 DERL2 DES DHRS7B DHX15 DHX33 DHX36 DHX9 DIDO1 DIMT1 DIS3 DKC1 DLG1 DLG3 DLG4 DMAP1 DMXL1 DNAJA1 DNAJB11 DNAJC10 DNM1 DNM1L DNM2 DNMT1 DNMT3A DNMT3B DNMT3L DOK1 DPF2 DRG2 DROSHA DSP DSTN DTYMK DUSP1 DUSP3 DVL1 DYNC1H1 DYNC1LI1 DYNLL1 E2F1 EBNA1BP2 EED EEF1A1 EEF1A2 EEF1B2 EEF1G EEF2 EFHD2 EFTUD2 EGFR EHD1 EHMT2 EIF2S1 EIF3A EIF3B EIF3C EIF3D EIF3E EIF3F EIF3G EIF3H EIF3I EIF3K EIF3L EIF3M EIF4A1 EIF4A3 EIF4EBP1 EIF4G1 EIF5A EIF5B EIF6 ELAVL1 ELOC ELP1 EMG1 ENO1 ENY2 EP300 EP400 EPN1 EPN2 EPRS1 EPS15L1 EPS8L2 ERCC3 ERCC8 ERH ERLIN2 ESR1 ESRRA ESRRB ETF1 EWSR1 EXOC2 EXOSC10 EXOSC4 EZH1 EZH2 EZR FABP3 FAF1 FANCD2 FANCI FAR1 FARSA FARSB FASN FBL FBXL20 FBXO11 FBXO32 FBXO46 FCF1 FCHO2 FERMT2 FIZ1 FKBP10 FKBP1A FLII FLNA FLNB FLOT1 FLOT2 FLT1 FLT3 FMNL3 FMR1 FN1 FOS FOXO3 FOXP3 FRG1 FTO FTSJ3 FUS FXR1 FXR2 FYN FYTTD1 GAB2 GAK GALK1 GAPDH GAPVD1 GART GAS2L3 GATA1 GATA3 GATA4 GATA6 GATAD2A GATAD2B GBP2 GDI2 GEMIN7 GET3 GET4 GFAP GFPT1 GIT2 GJA1 GLDC GLI1 GLI2 GLI3 GLIPR2 GLMN GMFB GMPS GNAI2 GNB1 GNB2 GNL1 GNL3 GOLPH3 GPAM GPX4 GRB2 GRIA2 GRIN1 GRIN2A GRIN2B GRK2 GRN GSC GSK3A GSK3B GSN GSTP1 GTF2E1 GTF3C1 GTPBP4 GTSE1 GZMB H1-2 H1-4 H2AC20 H2AC21 H2BC14 H3-4 HACD2 HADHA HAUS4 HCFC1 HCN3 HDAC1 HDAC2 HDAC3 HDAC5 HDAC6 HDLBP HEATR3 HELLS HERC2 HGS HIGD1A HIP1 HIRA HK2 HNRNPA0 HNRNPA1 HNRNPA2B1 HNRNPA3 HNRNPAB HNRNPC HNRNPD HNRNPF HNRNPH1 HNRNPH2 HNRNPK HNRNPL HNRNPLL HNRNPM HNRNPU HNRNPUL2 HOMER1 HOMER2 HOMER3 HOXA1 HS1BP3 HSD17B11 HSD17B12 HSD17B4 HSP90AA1 HSP90AB1 HSP90B1 HSPA1B HSPA2 HSPA4 HSPA5 HSPA8 HSPA9 HSPB1 HSPD1 HSPG2 HSPH1 HTT HUWE1 HYOU1 IARS1 IDH3B IGF2BP1 IGF2BP2 IK IKBKB IKBKG IKZF1 IL4R ILF2 ILF3 ILK IMMT IMP3 IMP4 IMPA1 IMPDH2 INA INPP5D INTS1 INTS3 INTS7 INTS8 INVS IPO4 IPO5 IPO7 IPO9 IQCB1 IQGAP1 IRAK1 IRF7 IRF8 IRS1 ISG20L2 ITCH ITPR1 ITSN1 ITSN2 JAK2 JAK3 JARID2 JUN JUNB KAT5 KAT8 KDM1A KDM2B KEAP1 KIF11 KIF17 KIF18B KIF20A KIF20B KIF2C KIF4A KIF5B KIFC1 KIT KLF4 KNTC1 KPNA1 KPNA2 KPNA4 KPNA6 KPNB1 KRR1 KRT1 KRT10 KRT16 KRT18 KRT19 KRT5 KRT8 KRT9 KSR1 L3MBTL2 LAMA1 LAMA5 LAMB1 LAMC1 LARS1 LAS1L LBR LCK LDB1 LGALS1 LGMN LIG1 LIG3 LIMA1 LIMCH1 LIMS1 LIN28A LIPC LMNA LMNB1 LPXN LRPAP1 LRPPRC LRRC40 LRRFIP2 LRRK2 LSM5 LSR LTN1 LUC7L LYN LYPLA1 LZTS2 MACF1 MAD1L1 MAD2L1 MAGOH MAK16 MAN1A2 MAP2K1 MAP2K2 MAP2K3 MAP3K2 MAPK1 MAPK13 MAPK14 MAPK3 MAPT MARK2 MATR3 MAX MBD3 MBP MCL1 MCM2 MCM3 MCM4 MCM5 MCM6 MCM7 MDGA1 MDM2 MDM4 MED16 MELK MEN1 METAP2 METTL16 MGST3 MIB1 MITF MKS1 MMS19 MNT MOGS MORC3 MOV10 MPRIP MRE11 MRTO4 MSH2 MSH3 MSH6 MSX2 MT-ATP8 MT-CO2 MTA1 MTA2 MTA3 MTCH2 MTF2 MTHFD1 MTHFD1L MTREX MTTP MVP MYADM MYBBP1A MYC MYCBP2 MYCN MYD88 MYEF2 MYH10 MYH11 MYH9 MYL12B MYL3 MYL6 MYO18A MYO19 MYO1B MYO1C MYO1D MYO1E MYO5A MYO5B MYO6 MYOD1 MYOG MZT1 NAA15 NAA25 NAA40 NACA NACC1 NANOG NAP1L1 NAPA NAT10 NBR1 NCAPD2 NCAPD3 NCBP1 NCKAP1 NCOA1 NCOA3 NCOA5 NCOR1 NCSTN NDC1 NDEL1 NDFIP1 NDN NDST4 NDUFA13 NDUFA6 NDUFA8 NDUFS1 NEDD4 NEK9 NEURL2 NEXN NF1 NFATC1 NFE2 NFE2L2 NFKB2 NFKBIA NGLY1 NHP2 NIBAN2 NID1 NID2 NIFK NIP7 NIPBL NKRF NKX2-1 NOC2L NOC3L NOC4L NOL10 NOL11 NOL6 NOM1 NONO NOP10 NOP14 NOP2 NOP56 NOP58 NOS2 NOTCH1 NPHP1 NPHP4 NPLOC4 NPM1 NPM3 NR0B1 NR3C1 NR3C2 NRIP1 NRK NRM NSA2 NSD1 NSD2 NSF NSUN2 NSUN5 NTRK1 NTRK2 NUB1 NUCLEOLIN NUDC NUDT16L1 NUMB NUP107 NUP133 NUP155 NUP160 NUP188 NUP214 NUP85 NUP88 NUP93 NVL NXF1 NXN OBSCN OGT OLA1 ORC1 ORC2 ORMDL1 OSTC OTUB1 P4HA1 P4HA2 PABPC1 PABPN1 PAICS PAK2 PALM2AKAP2 PALM3 PARD6A PARK7 PARP1 PATZ1 PAX3 PAX6 PAX7 PBRM1 PCBP1 PCBP2 PCGF1 PCGF2 PCGF5 PCGF6 PCM1 PCNA PCNT PCYT1A PDCD11 PDCD6IP PDE4D PDHB PDIA6 PDLIM1 PDLIM7 PDS5A PDS5B PDX1 PDXDC1 PEG3 PER1 PER2 PES1 PEX1 PFKL PFKP PFN1 PGAM1 PGK1 PGR PHB1 PHB2 PHC1 PHF20 PHF5A PHGDH PIAS1 PICALM PIGQ PIGR PIK3C2A PIK3R1 PIP4K2C PKD2 PKM PKP4 PLCB1 PLEC PLEKHG3 PLK1 PLOD1 PLOD2 PLOD3 PLS3 PLXNB2 PML PMVK PNN PNO1 PNPLA6 POC1B POGZ POLD1 POLI POLK POLR2A POLR2B POLR2H POU5F1 PPARG PPHLN1 PPIA PPIB PPM1F PPP1CA PPP1CB PPP1CC PPP1R7 PPP1R9B PPP2CA PPP2CB PPP2R1A PPP2R2A PPP2R5A PPP2R5C PPP3CA PRDX1 PRDX2 PRDX4 PRKAA1 PRKACB PRKAG1 PRKCSH PRKCZ PRKDC PRKN PRMT5 PRNP PRP4K PRPF19 PRPF6 PRPF8 PRSS2 PRUNE1 PSAT1 PSEN1 PSMA1 PSMA2 PSMA5 PSMA6 PSMA7 PSMB2 PSMB3 PSMB4 PSMB5 PSMC1 PSMC2 PSMC3 PSMC4 PSMD1 PSMD11 PSMD12 PSMD2 PSMD3 PSMD4 PSMD5 PSMD6 PSMG2 PSPC1 PSPH PTBP1 PTEN PTGES3 PTK2 PTK2B PTPN11 PTPN14 PUF60 PURA PWP2 PXDN PYCR2 PZP RAB11B RAB18 RAB1B RAB2A RAB31 RAB3GAP1 RAB3GAP2 RAB3IL1 RAB5A RAB5C RAC1 RACK1 RAD21 RAD23B RAD50 RAG1 RAI14 RALY RAN RANBP2 RANGAP1 RAP1B RAP2A RAP2B RAPGEF2 RARA RARS1 RB1 RBBP4 RBBP5 RBBP7 RBM14 RBM19 RBM28 RBM39 RBM5 RBM8A RBMXL1 RCL1 RELA REST REV1 RFC4 RFC5 RHEB RHEBL1 RHOA RHOC RHOT1 RHPN2 RIF1 RIGI RIN1 RING1 RIPK1 RIPK2 RNF10 RNF111 RNF115 RNF123 RNF2 RNF41 RNPEP RNPS1 RPF2 RPGRIP1L RPL10 RPL10A RPL11 RPL12 RPL13 RPL13A RPL14 RPL15 RPL17 RPL18 RPL18A RPL19 RPL21 RPL22 RPL22L1 RPL23 RPL23A RPL24 RPL26 RPL27 RPL27A RPL28 RPL3 RPL30 RPL31 RPL32 RPL35A RPL36 RPL37A RPL38 RPL39 RPL4 RPL5 RPL6 RPL7 RPL7A RPL8 RPL9 RPLP0 RPLP1 RPLP2 RPN1 RPN2 RPS10 RPS11 RPS12 RPS13 RPS14 RPS15A RPS16 RPS18 RPS2 RPS20 RPS23 RPS24 RPS25 RPS26 RPS27 RPS27A RPS27L RPS3 RPS3A RPS4X RPS5 RPS6 RPS6KA1 RPS6KA3 RPS6KA4 RPS7 RPS8 RPS9 RPSA RRAS2 RRM1 RRP12 RRP15 RRP1B RRP7A RRP8 RRP9 RRS1 RTN4 RUNX1 RUNX2 RUVBL1 RUVBL2 RYBP RYK SAFB SAFB2 SALL1 SALL4 SAMM50 SAR1B SART1 SCFD1 SCNN1B SCNN1G SCYL1 SEC11A SEC22B SEC23A SEC24A SEC31A SEC61A1 SERBP1 SERPINH1 SET SETX SF1 SF3A1 SF3A3 SF3B1 SF3B3 SFPQ SFTPC SFTPD SFXN1 SGO2 SGPL1 SGTA SH3BP4 SH3GL2 SH3KBP1 SHANK3 SHC1 SHCBP1 SHROOM3 SIN3A SIPA1L1 SIRT1 SIRT2 SKIL SKP1 SKP2 SLC16A1 SLC1A2 SLC25A10 SLC25A11 SLC25A12 SLC25A13 SLC25A22 SLC25A3 SLC25A4 SLC25A5 SLC2A1 SLC35G1 SLC75A1 SLTM SMAD1 SMAD2 SMAD3 SMAD4 SMAD7 SMARCA1 SMARCA2 SMARCA4 SMARCA5 SMARCAD1 SMARCB1 SMARCC1 SMARCC2 SMARCD1 SMARCE1 SMC1A SMC2 SMC3 SMC4 SMC5 SMCHD1 SMN1 SMPD4 SMU1 SMURF1 SMURF2 SNAP25 SNCA SND1 SNRPD1 SNRPD3 SNRPE SNRPF SNRPG SNU13 SNW1 SNX12 SNX18 SNX2 SNX3 SNX6 SNX7 SNX8 SOAT1 SOCS1 SOCS6 SOD1 SON SOX2 SP1 SQSTM1 SRC SRD5A3 SRP68 SRP72 SRRT SRSF1 SRSF10 SRSF3 SRSF7 SSB SSBP3 SSR3 SSR4 SSRP1 STAG1 STAG2 STAM2 STAT1 STAT3 STAT5A STK11 STK38 STK4 STOM STON2 STRAP STS STUB1 STX1A STXBP2 SUMO1 SUMO2 SUN1 SUN2 SUPT16H SUPT5H SUPT6H SURF4 SUZ12 SVIL SYK SYMPK SYN1 SYNCRIP SYNJ1 SZT2 TANC1 TARDBP TARS1 TARS2 TAX1BP1 TBC1D15 TBC1D17 TBC1D31 TBC1D9B TBCD TBK1 TBL1XR1 TBL3 TBP TBX3 TCF3 TCP1 TECR TENT2 TET1 TEX10 TFAP2A TFCP2L1 TFIP11 TGFBR1 THADA THOC2 THOP1 THRAP3 TIMM17B TIMM23 TIMM50 TJP1 TJP2 TLN1 TLR4 TLX3 TMCO1 TMEM11 TMEM14C TMEM33 TMF1 TMOD3 TMX2 TNFAIP3 TNK2 TNPO1 TNPO3 TOM1 TOMM20 TOMM22 TOMM40 TOMM70 TOP1 TOP2A TP53 TPI1 TPM1 TPM3 TPM4 TPR TPT1 TRA2A TRA2B TRAF2 TRAF3 TRAF6 TRIM24 TRIM25 TRIM28 TRIM35 TRIM63 TRIM71 TRIO TRRAP TSEN15 TSG101 TSNAX TSR1 TTC21B TTC27 TTLL12 TTN TUBA1A TUBA1B TUBA1C TUBA4A TUBB TUBB2B TUBB4B TUBG1 TUBGCP2 TUBGCP3 TUFM TWF2 TXN TXNDC5 TXNL1 U2AF1 U2AF2 UAP1L1 UBA1 UBA2 UBA6 UBB UBC UBE2I UBE2K UBE2M UBE2N UBE2Z UBE3C UBE4B UBQLN1 UBR4 UBTF UCHL1 UFD1 UGGT1 UHRF1 ULK1 UMPS UNC45A UNC45B UPF1 UQCR10 UQCRC2 UQCRQ URB1 USO1 USP10 USP14 USP2 USP21 USP48 USP5 USP8 USP9X UTP18 UTP20 UTP6 VAMP2 VAPA VARS1 VAT1 VCP VDAC1 VDAC2 VDAC3 VEZF1 VILL VIM VKORC1 VPS11 VPS13C VPS16 VPS18 VPS25 VPS29 VPS35 VPS39 VPS41 VPS53 WARS1 WAS WDR1 WDR12 WDR18 WDR3 WDR33 WDR43 WDR46 WDR5 WIZ WTAP WWP2 WWTR1 XAB2 XIAP XIRP2 XPNPEP1 XPO1 XPO4 XPO5 XPO7 XPOT XRCC1 XRN2 YAP1 YBX1 YKT6 YLPM1 YWHAB YWHAE YWHAG YWHAQ YWHAZ YY1 ZBTB33 ZC3H11A ZCCHC8 ZFP42 ZFP91 ZFR ZMYM2 ZNF219 ZNG1A ZW10

Column: pone.0130743.s008.xls-Top_25-Unnamed_15
Genes (1576): ABCF2 ABL1 ACAA2 ACTA1 ACTB ACTBL2 ACTG1 ACTL6A ACTL6B ACTN2 ACTR10 ACTR1A ACTR1B ACTR3 ACVR1 ADCY3 ADCY8 ADD1 ADRM1 AEBP2 AGFG1 AGFG2 AGO2 AGRN AHI1 AICDA AKAP1 AKT1 AKT2 AKT3 ALB ALX4 ALYREF AMBRA1 AMOT ANAPC1 ANAPC10 ANAPC13 ANAPC16 ANAPC2 ANAPC4 ANAPC5 ANAPC7 ANKRD1 AP2A2 AP2B1 APBA1 APBB1 APC APEX1 APOA1 APOE APP APRT AQR ARAP1 ARC ARCN1 ARHGAP1 ARHGAP32 ARHGEF1 ARHGEF15 ARHGEF6 ARHGEF7 ARID1A ARID1B ARID2 ARID3B ARL2 ARPC1B ARPC5L ARRB1 ASAP1 ASCL1 ASCL3 ASF1A ASH2L ASXL1 ATF4 ATG12 ATG16L1 ATG5 ATG7 ATM ATP2B2 ATP6V1A ATRX ATXN2 ATXN3 AURKB AXIN1 AXIN2 BACH1 BAD BAG2 BAP1 BAX BAZ1A BAZ1B BBS4 BCAS1 BCL10 BCL11B BCL2 BCL2L1 BCL3 BCL7A BCL7B BCLAF1 BCOR BCR BECN1 BEX3 BHLHE40 BICRA BID BIRC2 BIRC3 BIRC6 BLM BLOC1S3 BLOC1S4 BLOC1S5 BLOC1S6 BMAL1 BMI1 BMPR1B BRAF BRAP BRCA1 BRCA2 BRD7 BRD8 BRD9 BRMS1 BRSK1 BTBD10 BTRC BUB1 BUB1B CABIN1 CACNG2 CALM1 CALM2 CAMK2A CAMK2B CAMK2D CAMKV CAND1 CAND2 CAPN2 CAPN3 CAPZA1 CAPZA2 CAPZB CARD10 CASP3 CASP8 CAV1 CAV3 CBFB CBL CBLB CBX1 CBX2 CBX3 CBX4 CBX5 CBX7 CBX8 CBY1 CC2D2A CCAR1 CCDC12 CCDC15 CCDC22 CCDC88A CCNA1 CCNA2 CCNB1 CCNC CCND1 CCND2 CCNE1 CCNG1 CCNT1 CCT2 CCT3 CCT4 CCT5 CCT6A CCT7 CCT8 CD247 CD2AP CD3E CD40 CDC16 CDC20 CDC23 CDC26 CDC27 CDC37 CDC42BPB CDC5L CDC73 CDCA5 CDH1 CDH17 CDH2 CDK1 CDK14 CDK2 CDK4 CDK5 CDK5R1 CDK6 CDK9 CDKN1A CDKN1B CDKN2A CEBPA CEBPB CEP152 CEP290 CEP350 CEP43 CEP72 CEP76 CERS2 CETN2 CFAP97 CFTR CGN CHD1 CHD4 CHD5 CHD7 CHN1 CHORDC1 CHUK CISH CIT CLIP1 CLOCK CLTC CNOT1 CNP COL3A1 COL4A1 COL5A1 COLGALT1 COPA COPG1 COPS2 COPS3 COPS4 COPS5 COPS6 COPS7A COPS7B COPS8 COPZ1 COTL1 COXFA4 CPAP CPEB3 CPNE1 CPNE4 CPSF6 CREB3L4 CREBBP CREM CRK CRKL CRNKL1 CRY1 CRY2 CSDE1 CSF1R CSNK1E CSNK2A1 CSNK2B CTBP1 CTBP2 CTCF CTNNA1 CTNNB1 CTNNBIP1 CTNND1 CTR9 CTTN CUL1 CUL2 CUL3 CUL4A CUL4B CUL5 CUL7 CWC15 CXXC5 CYFIP1 CYLD DAB2 DAG1 DAXX DBP DCAF1 DCAF6 DCAF7 DCAF8 DCD DCLK1 DCTN1 DCTN2 DCTN3 DCTN4 DCTN5 DCTN6 DCX DDA1 DDB1 DDX1 DDX17 DDX18 DDX21 DDX27 DDX39B DDX42 DDX47 DDX5 DERL1 DHX15 DHX9 DIABLO DICER1 DIDO1 DKC1 DKK1 DLG1 DLG2 DLG3 DLG4 DLGAP1 DLL1 DLX1 DLX2 DMAP1 DMD DNAAF4 DNAJA1 DNAJA2 DNAJA3 DNAJB11 DNAJC10 DNAJC5 DNM1 DNMT1 DNMT3A DNMT3B DNMT3L DOCK7 DOK1 DOK2 DOK3 DPF2 DSN1 DSP DTL DUSP1 DUSP3 DVL1 DVL2 DVL3 DYNC1H1 DYNC1I1 DYNC1I2 DYNC1LI1 DYNC1LI2 DYNLL1 DYNLL2 DYNLRB1 DYNLT3 E2F1 E2F6 EBNA1BP2 ECSIT EDNRA EED EEF1A2 EEF1B2 EEF1D EEF1G EFNA1 EFR3B EFTUD2 EGFR EGR1 EHMT1 EHMT2 EID1 EID3 EIF3A EIF3B EIF3C EIF3D EIF3E EIF3F EIF3G EIF3H EIF3I EIF3K EIF3L EIF3M EIF4ENIF1 EIF4G1 EIF6 ELOB ELOC EME1 EP300 EP400 EPC1 EPHB2 EPN1 EPN2 EPS15 EPS15L1 EPS8 ERBB2 ERC1 ERCC6L ERH ERLIN2 ESR1 ESRRB ETS2 EWSR1 EYA1 EZH1 EZH2 EZR FABP3 FADD FANCD2 FANCI FAU FBL FBXL2 FBXL20 FBXO15 FBXO3 FBXO32 FBXO34 FBXO5 FBXW2 FBXW4 FBXW5 FBXW8 FCHO2 FEZ1 FLNC FLT1 FOS FOSB FOXA1 FOXO3 FOXP1 FOXP3 FUS FXR1 FZD1 FZD10 FZD8 FZR1 GAB1 GAB2 GABBR1 GABRA1 GABRB2 GADD45A GADD45B GATA1 GATA4 GATA6 GATAD2A GATAD2B GBP2 GCK GDI2 GFAP GFI1B GHR GIPC1 GIT1 GJA1 GJB6 GLI1 GLI3 GMNN GNAO1 GNB1 GNG2 GON4L GPBP1 GPS1 GRAP2 GRB2 GRHL2 GRIA1 GRIA2 GRIA3 GRIK2 GRIK3 GRIK4 GRIN1 GRIN2A GRIN2B GRIN2C GRIN2D GRK2 GRM1 GRM5 GSC GSK3B GSN GTF2B GTF2E1 H1-1 H1-2 H1-4 H1-5 H2AC13 H2AC20 H2AC21 H2AC25 H3-4 HAND1 HAND2 HAUS1 HAUS2 HAUS3 HAUS4 HAUS6 HAUS7 HAUS8 HCFC1 HCLS1 HCST HDAC1 HDAC2 HDAC3 HDAC6 HDAC9 HDGFL3 HELLS HERPUD1 HGS HHEX HIF1A HMGB2 HNF1A HNF1B HNRNPA0 HNRNPA1 HNRNPA3 HNRNPAB HNRNPF HNRNPH2 HNRNPK HNRNPU HNRNPUL2 HOMER1 HOPX HOXA6 HOXA9 HOXB13 HOXB8 HSP90AA1 HSP90AB1 HSP90B1 HSPA1B HSPA2 HSPA4 HSPA5 HSPA8 HSPA9 HSPB1 HSPD1 HTT HYOU1 ID3 IFNGR1 IFT20 IFT25 IFT27 IFT46 IFT81 IFT88 IGF2BP1 IK IKBKB IKBKG IKZF1 IKZF3 IL17RA IL17RC IL1R1 IL1RAP IL4R IL6ST ILF2 ILF3 ILK ILKAP INA ING3 INPP5D INPP5E INTS1 INTS3 INVS IPO5 IPO9 IQCB1 IQGAP1 IRAK1 IRAK4 IRF5 IRF7 IRS1 IRS2 ISL1 ISL2 ITCH ITGA5 ITGA6 ITGB1 ITGB1BP2 ITPR1 ITSN1 ITSN2 JAK2 JAK3 JAKMIP1 JARID2 JDP2 JMJD1C JUN JUP KAT2A KAT2B KAT7 KATNA1 KATNB1 KCNAB2 KCNC1 KCND2 KDM1A KDM2B KDM4A KDM5B KDM6B KEAP1 KIAA1217 KIF1B KIF20A KIF23 KIF3B KIF5A KIF5B KIF5C KIFAP3 KIT KLC1 KLF10 KLF13 KLF5 KLHL17 KMT2A KMT2C KNL1 KNTC1 KPNA1 KPNA2 KPNA3 KPNA6 KPNB1 KRT1 KRT10 KRT13 KRT14 KRT15 KRT16 KRT17 KRT2 KRT33B KRT5 KRT6A KRT6B KRT73 KRT76 KRT77 KRT8 KRT9 KSR1 L1TD1 L3MBTL2 LAMA1 LAMB1 LAMC1 LAS1L LATS1 LBR LCK LDB1 LDB2 LEF1 LEO1 LGALS3 LHB LHX2 LHX4 LHX9 LIFR LIMK1 LIMK2 LIMS1 LIN28A LIN7C LMNA LMNB1 LMO1 LMO3 LMO4 LMX1B LRP1 LRP5 LRRC41 LRRK1 LRRK2 LTBR LYN LZTS2 MAD1L1 MAD2L1 MAD2L2 MAFK MALT1 MAP1LC3A MAP2K1 MAP2K3 MAP3K1 MAP3K2 MAP3K7 MAP6 MAPK1 MAPK13 MAPK3 MAPK7 MAPK8 MAPK8IP2 MAPK8IP3 MAPKAPK2 MAPT MARK1 MARK2 MARK3 MATR3 MBD2 MBD3 MBIP MBP MBTD1 MCL1 MDC1 MDM2 MDM4 MECP2 MECR MED15 MED16 MED23 MED24 MED4 MEIS1 MEIS2 MEIS3 MFN1 MFN2 MGA MGST3 MIB2 MIS12 MITF MIXL1 MKNK2 MKS1 MLST8 MNT MOG MORC3 MORF4L1 MOV10 MPDZ MPL MPP7 MPRIP MRE11 MRFAP1 MRPL12 MRPL43 MRPL47 MRPS22 MRPS26 MRPS7 MS4A2 MSH2 MSH6 MTA1 MTA2 MTA3 MTCL2 MTDH MTF2 MTHFD1L MTMR1 MTOR MUC1 MUS81 MYBBP1A MYD88 MYEF2 MYH10 MYH3 MYH9 MYL12A MYO15A MYO18A MYO5A MYO6 MYOD1 MYOG MYSM1 MZF1 MZT1 MZT2A MZT2B N4BP3 NAA10 NAA15 NAA20 NAA50 NACC1 NAGLU NANOG NAPA NASP NBN NBR1 NCK1 NCKAP1 NCOA1 NCOA2 NCOA3 NCOR1 NCSTN NDC80 NDEL1 NDFIP1 NDN NDUFB6 NEDD1 NEDD4 NEFL NEK10 NEK2 NEK9 NEURL2 NEUROG2 NEXN NF1 NFATC1 NFE2 NFE2L2 NFKB1 NFKB2 NFKBIA NFKBIB NGFR NGLY1 NHP2 NID1 NIP7 NIPBL NKD2 NKIRAS1 NKX3-2 NLRX1 NOD1 NOL6 NONO NOP10 NOP14 NOP2 NOP56 NOP58 NOS1 NOTCH1 NPHP1 NPHP3 NPHP4 NPLOC4 NPM1 NR0B1 NR1H4 NR3C2 NR5A1 NRG1 NRIP1 NSD2 NSF NSL1 NSMCE2 NSUN2 NTRK1 NTRK2 NUAK2 NUB1 NUCLEOLIN NUDC NUDT5 NUF2 NUMA1 NUMB NUP107 NUP133 NUP155 NUP160 NUP188 NUP214 NUP43 NUP62 NUP85 NUP88 NUP93 NUP98 NUPR1 NUSAP1 NVL OGT ORC1 ORC3 ORC5 OTUD7B PABPC1 PABPC4 PACS1 PAF1 PAFAH1B1 PALS1 PARD3 PARD6A PARP1 PARP2 PARVA PATJ PATZ1 PAX3 PAX5 PAX6 PAX7 PAXBP1 PBRM1 PBX1 PBX3 PBX4 PCBD1 PCBD2 PCGF1 PCGF2 PCGF5 PCGF6 PCLO PCNA PDE1A PDE1B PDGFRB PDIA2 PDS5A PDS5B PDX1 PELI2 PER1 PER2 PER3 PEX6 PFKM PFKP PFN1 PGK1 PHB2 PHC1 PHC2 PHC3 PHF12 PHF20 PHF5A PHGDH PI4KA PIAS1 PIGR PIK3AP1 PIK3R1 PIK3R2 PIN1 PITPNM2 PITX1 PKD2 PKLR PKM PKNOX1 PKNOX2 PLA2G2A PLCB1 PLCB4 PLCG1 PLEC PLEK PLEKHG5 PLK1 PLOD1 PLRG1 PML PNO1 POLI POLK POLR1B POLR1E POLR2A POLR2H POU2F1 POU5F1 PPARA PPARG PPARGC1A PPFIA2 PPFIA3 PPIE PPIG PPP1CA PPP1CC PPP1R10 PPP1R9B PPP2CA PPP2CB PPP2R1A PPP2R2A PPP2R2D PPP2R3A PPP2R3C PPP2R5A PPP2R5C PPP2R5D PPP2R5E PPP3CA PPP3CB PPP3CC PPP5C PRDX5 PRICKLE3 PRKAA1 PRKACA PRKACB PRKAG1 PRKAR2B PRKCSH PRKDC PRKN PRLR PRMT5 PRNP PROP1 PRPF19 PRPF31 PRPF6 PRPF8 PRUNE1 PSEN1 PSEN2 PSENEN PSMA2 PSMB4 PSMC4 PSMD10 PSMD12 PSMD14 PSMD2 PSMD4 PSMD6 PTCD3 PTEN PTGES3 PTK2 PTK2B PTMA PTPN11 PTPN6 PTPRC PTPRQ PURA PXN PYGM PYGO1 PZP RAB2A RAB33B RAB38 RAB3A RAB5C RAC1 RACGAP1 RAD21 RAD23B RAE1 RAF1 RAI14 RALY RAN RANBP1 RANBP2 RANGAP1 RAP1A RAP2A RARA RASA1 RASD2 RASGRF1 RB1 RBBP4 RBBP5 RBBP7 RBCK1 RBM14 RBX1 RCN2 RELA RELB RER1 REST REV1 RFC4 RFC5 RGL3 RHOA RHOD RHOJ RIF1 RIMS2 RIMS3 RIN1 RING1 RIPK1 RIPK2 RIT1 RMDN3 RMI1 RMI2 RNF11 RNF111 RNF168 RNF170 RNF19A RNF2 RNF31 RNF41 RNF7 RNH1 ROGDI RORC RPGRIP1L RPH3A RPL13A RPL22 RPL23A RPL27 RPL28 RPL4 RPL5 RPL6 RPL7 RPS20 RPS27A RPS3 RPS5 RPS6 RPS6KA1 RPS6KA3 RPS7 RPTOR RRP12 RRP1B RSAD2 RTKN RTKN2 RUNX1 RUNX2 RUVBL1 RUVBL2 RXRA RYBP RYK S1PR1 SACK1D SALL1 SALL3 SALL4 SAMM50 SAP130 SAP18 SART1 SATB2 SBDS SBF1 SCAF11 SCMH1 SCNN1B SCNN1G SEC22B SEC61A1 SEH1L SENP2 SENP6 SERTAD2 SET SETDB1 SETX SF1 SF3A1 SF3B1 SF3B2 SF3B3 SFPQ SFRP1 SFRP2 SFRP5 SFTPC SGCA SGCB SGCD SGCG SGCZ SGO1 SGO2 SGTA SH2B2 SH3BP1 SH3GL2 SH3KBP1 SHANK1 SHANK2 SHARPIN SHC1 SHC2 SHC3 SHCBP1 SHH SIAH2 SIK3 SIN3A SIN3B SIRT1 SIRT2 SIX1 SKI SKIC8 SKP1 SKP2 SLA2 SLC11A1 SLC1A2 SLC1A3 SMAD1 SMAD2 SMAD3 SMAD4 SMAD5 SMAD9 SMARCA1 SMARCA2 SMARCA4 SMARCA5 SMARCB1 SMARCC1 SMARCC2 SMARCD1 SMARCD2 SMARCD3 SMARCE1 SMC1A SMC1B SMC2 SMC3 SMC6 SMURF1 SMURF2 SNAI1 SNAP25 SNAPC5 SNCA SNRNP200 SNRNP40 SNRPB SNRPD1 SNRPD3 SNRPE SNRPF SNRPG SNTA1 SNU13 SNW1 SOCS1 SOCS2 SOCS4 SOCS5 SOCS6 SOCS7 SOD1 SOS1 SOX10 SOX2 SP1 SP3 SPAG5 SPATA24 SPC24 SPC25 SPRY1 SPRY2 SPRY3 SPRY4 SQSTM1 SRC SRCIN1 SRF SRRM2 SRSF10 SRSF3 SS18 SS18L1 SSB SSBP1 SSBP2 SSBP3 SSBP4 SSRP1 STAG1 STAG2 STAT1 STAT3 STAT5A STAT5B STK38 STOML3 STRN STRN3 STUB1 STX1A STX6 STX7 STXBP1 SUDS3 SUFU SUMO1 SUMO3 SUN1 SUN2 SUPT16H SUPT5H SUPT6H SUZ12 SVIL SYF2 SYK SYN1 SYN2 SYNCRIP SYNE2 SYNJ1 SYT2 TAB2 TAB3 TAF10 TAF1A TAF1B TAF1C TAF6 TAF9 TAL1 TANC2 TARDBP TAX1BP1 TBCD TBK1 TBL1X TBL1XR1 TBP TBX5 TBX6 TCF12 TCF3 TCF4 TCP1 TCTN1 TDG TEAD2 TEAD3 TET1 TET2 TEX10 TFCP2 TFCP2L1 TFDP1 TFG TFIP11 TGFBR1 TGM1 THRA TICAM1 TIMELESS TIRAP TJP1 TLE1 TLE4 TLE5 TLR4 TNFAIP3 TNFRSF1A TNFRSF1B TOMM20 TOP1 TOP2A TOP3A TOPBP1 TOX4 TP53 TPD52 TPD52L2 TPI1 TPT1 TRA2B TRAF2 TRAF3 TRAF3IP2 TRAF6 TRAPPC2 TRAPPC3 TRAPPC5 TRB TRIM24 TRIM26 TRIM28 TRIM3 TRIM35 TRIM55 TRIM67 TRIM71 TRRAP TSG101 TTC27 TTC7B TTK TTN TUBA1A TUBA1B TUBB TUBB4B TUBG1 TUBGCP2 TUBGCP3 TUBGCP4 TUBGCP5 TUBGCP6 TUFM TYROBP UBA2 UBC UBE2I UBE2N UBE4B UBP1 UBQLN1 UBTF UFD1 UHRF1 ULK1 URB1 USP10 USP16 USP2 USP48 USP8 USP9X UTRN VAMP2 VAMP8 VANGL1 VANGL2 VAPB VAT1 VAV1 VCP VDAC1 VDAC3 VEZF1 VHL VIM VPS16 VPS18 VPS26A VPS26B VPS29 VPS35 VPS39 VPS41 VRK3 WAPL WAS WDR1 WDR18 WDR33 WDR37 WDR43 WDR5 WEE1 WIZ WNT1 WNT3A WNT7B WSB1 WWP2 WWTR1 XAB2 XIAP XPC XPO1 XPO4 XRCC1 XRCC5 XRN2 YAF2 YAP1 YBX1 YEATS4 YES1 YWHAB YWHAE YWHAG YWHAH YWHAZ YY1 ZAP70 ZBTB16 ZBTB2 ZBTB43 ZCCHC8 ZEB1 ZFP42 ZFPM1 ZFR ZMYM2 ZNF10 ZNF219 ZNF431 ZSCAN2 ZWINT

Column: pone.0130743.s008.xls-Top_25-Unnamed_16
Genes (1618): AARS1 AATF ABCE1 ABCF2 ABCF3 ABT1 ABTB1 ACAA2 ACACA ACLY ACOT13 ACOT9 ACP1 ACTB ACTG1 ACTL6B ACTN1 ACTN2 ACTN4 ACTR10 ACTR1A ACTR1B ACTR2 ACTR3 ADCY8 ADD1 ADRM1 ADSL AEBP2 AGFG1 AHCTF1 AHSA1 AIFM1 AIMP1 AKAP12 AKT3 ALDH18A1 ALG2 ALPL AMBRA1 AMFR ANAPC1 ANAPC10 ANAPC11 ANAPC13 ANAPC16 ANAPC2 ANAPC4 ANAPC5 ANAPC7 ANP32B ANP32E AP1B1 AP1G1 AP1M1 AP2A1 AP2A2 AP2B1 AP2M1 AP3B1 AP3B2 AP3D1 APEX1 APH1A APRT AQR ARCN1 ARFGAP1 ARFGAP2 ARG1 ARHGAP1 ARHGDIA ARHGEF2 ARID1A ARID1B ARID2 ARIH1 ARL2 ARPC1A ARPC2 ARPC3 ARPC4 ARPC5L ASB2 ASCC3 ASF1A ASH2L ASNS ASXL1 ATAD1 ATAD3A ATF2 ATF7IP ATG12 ATG16L1 ATG3 ATG5 ATG7 ATIC ATM ATP2A2 ATP5F1A ATP5F1B ATP5F1C ATP5F1D ATP5PO ATP6V0A1 ATP6V0C ATP6V0D1 ATP6V1A ATP6V1B2 ATP6V1C1 ATP6V1G1 ATP6V1H ATP7A ATR ATRX ATXN2 ATXN3 AXIN1 AXIN2 BAD BAP1 BAZ1A BAZ1B BBS4 BCAS2 BCL7A BCL7B BCLAF1 BCR BECN1 BICD2 BICDL1 BICDL2 BICRA BIRC6 BLM BLMH BOP1 BPTF BRAF BRAP BRCA2 BRD7 BRD8 BRD9 BRIX1 BTBD10 BTRC BUB1 BUB1B BUB3 BYSL C1QBP CACYBP CAD CAND1 CAND2 CAP1 CAPZA1 CAPZA2 CAPZB CARM1 CBFB CBX1 CC2D2A CCDC12 CCDC15 CCDC22 CCDC88A CCNC CCNG1 CCNH CCNT1 CCT2 CCT3 CCT4 CCT5 CCT6A CCT7 CCT8 CD2BP2 CDC16 CDC20 CDC23 CDC26 CDC27 CDC37 CDC40 CDC42 CDC45 CDC5L CDC6 CDC73 CDCA5 CDIPT CDK1 CDK5 CDK7 CDK9 CEBPZ CEP350 CEP43 CEP76 CEP78 CETN2 CFAP97 CFL1 CFTR CGN CHAF1B CHCHD3 CHD1 CHD4 CHD7 CHMP2A CHMP4B CHMP5 CHN1 CHORDC1 CKAP5 CLIP1 CLP1 CLPP CLPX CLTC CLYBL CNDP2 CNN3 CNOT1 CNOT2 CNOT3 CNOT7 CNOT9 COG2 COG5 COG7 COL4A1 COP1 COPA COPB1 COPB2 COPE COPG1 COPG2 COPS2 COPS3 COPS4 COPS5 COPS6 COPS7A COPS7B COPS8 COPZ1 COQ4 COQ9 CORO1C COTL1 COX15 COX5A CPSF1 CPSF2 CPSF3 CPSF6 CREB3L4 CREM CRKL CRNKL1 CRY1 CRY2 CS CSDE1 CSE1L CSNK1A1 CSNK1E CSNK2A1 CSNK2B CSTF3 CTBP1 CTCF CTNNBL1 CTPS1 CTR9 CTU1 CUBN CUL1 CUL2 CUL3 CUL4A CUL4B CUL5 CUL7 CWC15 CWC22 CYC1 CYFIP1 CYLD DAB2 DAP3 DARS1 DBN1 DCAF1 DCAF11 DCAF13 DCAF6 DCAF7 DCAF8 DCAKD DCTN1 DCTN2 DCTN3 DCTN4 DCTN5 DCTN6 DDA1 DDB1 DDOST DDX1 DDX10 DDX17 DDX18 DDX20 DDX21 DDX23 DDX27 DDX39B DDX41 DDX42 DDX46 DDX47 DDX5 DDX54 DDX56 DDX6 DERA DERL1 DGKZ DHODH DHX15 DHX16 DHX37 DHX38 DHX9 DICER1 DIDO1 DIMT1 DIS3 DKC1 DLD DLL1 DLST DMAP1 DNAAF4 DNAJA1 DNAJA2 DNAJA3 DNAJB11 DNAJC10 DNAJC2 DNAJC3 DNAJC5 DNAJC7 DNAJC8 DNAJC9 DNM1 DNMT1 DOCK2 DOCK7 DR1 DRG1 DRG2 DTL DTYMK DUSP1 DUT DVL3 DYNC1H1 DYNC1I1 DYNC1I2 DYNC1LI1 DYNC1LI2 DYNLRB1 DYNLT3 EBNA1BP2 ECD ECSIT EDC4 EED EEF1A1 EEF1A2 EEF1B2 EEF1D EEF1G EEF2 EFNA1 EFR3B EFTUD2 EGR1 EID3 EIF2A EIF2AK4 EIF2B1 EIF2B5 EIF2S1 EIF2S2 EIF3A EIF3B EIF3C EIF3D EIF3E EIF3F EIF3G EIF3H EIF3I EIF3K EIF3L EIF3M EIF4A1 EIF4A2 EIF4E EIF4G1 EIF5A EIF5B EIF6 ELOA ELOB ELOC ELP1 ELP3 EME1 EMG1 ENOPH1 ENY2 EP300 EP400 EPC1 EPN1 EPN2 EPRS1 EPS15 EPS15L1 ERCC3 ERCC6L ERH ERLIN2 ESD ETF1 ETFB EXOC1 EXOC2 EXOC3 EXOC4 EXOC5 EXOC6B EXOSC1 EXOSC10 EXOSC4 EXOSC5 EZH1 EZH2 FABP3 FANCD2 FANCI FANCL FARSA FARSB FASN FBL FBP1 FBXL2 FBXL20 FBXO15 FBXO2 FBXO3 FBXO32 FBXO5 FBXW2 FBXW4 FBXW5 FBXW7 FBXW8 FCF1 FCHO2 FDFT1 FECH FEN1 FIS1 FKBP1A FLNA FLOT1 FOLR1 FOXO3 FOXP3 FRG1 FTSJ3 FUS FXR1 FZR1 G3BP2 GANAB GAR1 GART GCDH GCH1 GCK GCLC GCN1 GDI2 GET3 GET4 GFM1 GIGYF2 GINS1 GINS4 GIPC1 GJA1 GLDC GLI3 GLTP GLUD1 GLUL GMNN GMPS GNL2 GNL3 GON4L GOSR1 GOT2 GPBP1 GPHN GPS1 GRN GSK3B GSN GTF2A1 GTF2B GTF2E1 GTF2E2 GTF2F2 GTF2H1 GTF2H2 GTF2H3 GTF3C1 GTF3C3 GTF3C5 GTPBP4 H1-0 H2AC21 H2AX H2AZ1 HAL HAUS3 HDAC1 HDAC2 HDAC3 HDAC4 HDAC6 HDLBP HEATR1 HELLS HERPUD1 HGD HGS HIPK2 HIRA HMBS HNRNPK HNRNPM HNRNPU HNRNPUL2 HOOK3 HP1BP3 HSD17B12 HSD17B4 HSF1 HSP90AA1 HSP90AB1 HSP90B1 HSPA4 HSPA5 HSPA8 HSPA9 HSPD1 HSPH1 HTT HUWE1 HYOU1 IARS1 IDE IDH2 IFRD1 IFT20 IFT25 IFT46 IFT57 IFT81 IFT88 IGBP1 IGF1R IGF2BP1 IGHMBP2 IK ILF2 ILK IMP3 IMP4 IMPA1 IMPACT IMPDH1 ING3 INO80 INPPL1 INTS1 INTS3 IPO4 IPO5 IPO7 IPO9 IQGAP1 IRF1 IRF8 ITGA5 ITGB1BP2 ITPR1 ITSN1 ITSN2 JARID2 KARS1 KAT2A KAT5 KATNA1 KATNB1 KCNAB2 KDM1A KDM2B KDM4A KDM4B KDM4C KDM5A KDM5B KEAP1 KIF20A KIF23 KIF3B KIF4A KIFAP3 KIN KLC1 KLF4 KNTC1 KPNA1 KPNA4 KPNA6 KPNB1 KRI1 KRR1 KRT8 KSR1 LAMB1 LAMC1 LARS1 LAS1L LATS1 LBR LCP1 LDB3 LDHA LENG8 LEO1 LGALS3BP LIG1 LIG3 LIG4 LIMS1 LIN28A LIN54 LIPC LMNB1 LONP1 LONP2 LRRK1 LSM14A LSM2 LSM4 LSM5 LTN1 LTV1 LUC7L LUC7L2 LUC7L3 LZTS2 MAD1L1 MAD2L1 MAD2L1BP MAD2L2 MAGOH MAK16 MAP2K1 MAP3K2 MAP3K4 MAPK1 MAPK13 MAPK7 MAPT MAT2B MAX MBIP MBTD1 MCL1 MCM2 MCM3 MCM4 MCM5 MCM6 MCM7 MDH1 MDH2 MDN1 MECP2 MECR MED1 MED14 MED15 MED17 MED23 MED24 MED31 MED4 MED6 MED7 MEF2C MEN1 METAP2 METTL16 MFN1 MFN2 MGLL MGST3 MIB1 MIB2 MKI67 MKS1 MLST8 MMS19 MNT MOGS MORC3 MORF4L1 MOV10 MPHOSPH10 MRE11 MRPL11 MRPL12 MRPL15 MRPL2 MRPL22 MRPL23 MRPL24 MRPL28 MRPL3 MRPL38 MRPL41 MRPL43 MRPL47 MRPL49 MRPL58 MRPS21 MRPS22 MRPS26 MRPS27 MRPS7 MRPS9 MRRF MRTO4 MSH2 MSH3 MSH6 MTA1 MTAP MTDH MTF2 MTHFD1 MTOR MTREX MUS81 MUTYH MXD1 MYBBP1A MYC MYCBP2 MYH10 MYO18A MYO1E MYO1F MYO5A MYO6 MYO7A MYOG MYSM1 MZT1 NAA10 NAA15 NAA20 NAA25 NAA38 NAA40 NAA50 NAGLU NAPA NAPG NARS1 NASP NAT10 NBN NBR1 NCAPD2 NCAPG NCAPH NCBP1 NCKAP1 NCOA6 NCSTN NDC80 NDE1 NDEL1 NDFIP1 NDUFA12 NDUFA2 NDUFA5 NDUFA6 NDUFA8 NDUFA9 NDUFS1 NDUFS2 NDUFS3 NDUFS4 NDUFS7 NDUFS8 NDUFV1 NDUFV2 NEDD1 NEK2 NEK9 NEXN NF1 NFATC2IP NGLY1 NHP2 NID1 NIF3L1 NIP7 NIPBL NMD3 NMT1 NOC2L NOC3L NOC4L NOD1 NOL10 NOL6 NOM1 NOP10 NOP14 NOP2 NOP53 NOP56 NOP58 NOSIP NPLOC4 NPM1 NR3C2 NRBP1 NSA2 NSD2 NSF NSFL1C NSL1 NSMCE1 NSMCE2 NSUN2 NSUN5 NUB1 NUCLEOLIN NUDC NUDT5 NUF2 NUMA1 NUMB NUP107 NUP133 NUP155 NUP160 NUP188 NUP205 NUP214 NUP37 NUP43 NUP62 NUP85 NUP88 NUP93 NUP98 NVL NXF1 NXT1 OAS3 OASL OGFOD1 OGG1 OGT OLA1 ORC1 ORC2 ORC3 ORC5 OTUB1 PA2G4 PABPC1 PABPC4 PACS1 PAF1 PAFAH1B1 PAICS PAPSS2 PARK7 PARP1 PARP2 PATL1 PAXBP1 PAXIP1 PBRM1 PCBD1 PCBD2 PCF11 PCGF5 PCID2 PCMT1 PCNA PDAP1 PDCD11 PDCD6IP PDCL3 PDHB PDIA2 PDIA6 PDLIM7 PDS5B PELO PES1 PEX1 PEX13 PEX19 PEX6 PFDN1 PFDN2 PFDN5 PFDN6 PFKL PFKM PHB1 PHB2 PHF10 PHF12 PHF5A PHGDH PI4KA PIGG PIGO PIGQ PIK3C2A PIK3C3 PIKFYVE PIN1 PITX1 PKD2 PLAA PLCB1 PLCB4 PLCG1 PLEKHG5 PLK1 PLRG1 PNKP PNO1 POGLUT1 POLA1 POLD1 POLD2 POLD3 POLE POLG POLH POLI POLK POLR1A POLR1B POLR1E POLR2A POLR2B POLR2C POLR2D POLR2E POLR2G POLR2H POLR2I POLR2J POLR3F POMP POP1 PPA1 PPAN PPARA PPID PPIE PPIG PPIL1 PPIL2 PPME1 PPP1CA PPP1CB PPP1R10 PPP1R12A PPP1R2 PPP1R7 PPP2CA PPP2CB PPP2R1A PPP2R2A PPP2R2D PPP2R3A PPP2R3C PPP2R5A PPP2R5C PPP2R5D PPP2R5E PPP3CA PPP4C PPP5C PPP6C PRC1 PRDX5 PRDX6 PRICKLE3 PRIM1 PRIM2 PRKAA1 PRKACA PRKAG1 PRKAG2 PRKAR2B PRKCSH PRKDC PRMT5 PRP4K PRPF19 PRPF3 PRPF31 PRPF4 PRPF6 PRPF8 PRUNE1 PSAT1 PSEN1 PSEN2 PSENEN PSMA1 PSMA2 PSMA3 PSMA4 PSMA5 PSMA6 PSMA7 PSMB1 PSMB2 PSMB3 PSMB4 PSMB5 PSMB6 PSMB7 PSMC1 PSMC2 PSMC3 PSMC4 PSMC5 PSMC6 PSMD1 PSMD11 PSMD12 PSMD13 PSMD14 PSMD2 PSMD3 PSMD4 PSMD6 PSMD7 PSMD9 PSME4 PSMG2 PSPH PTCD3 PTEN PTGES3 PTK2 PTPA PUM2 PUS1 PWP1 PWP2 PYGM RAB33B RAB5C RAB6A RABAC1 RAC2 RACGAP1 RACK1 RAD21 RAD23B RAD50 RAD51 RAE1 RALY RAN RANBP1 RANBP2 RANGAP1 RAPGEF1 RARS1 RASGRF1 RB1CC1 RBBP4 RBBP5 RBL2 RBM17 RBM19 RBM28 RBM34 RBM39 RBMX2 RBX1 RCL1 RER1 REST REV1 RFC1 RFC2 RFC3 RFC4 RFC5 RHEB RHOT1 RICTOR RIGI RIMS1 RINT1 RMI1 RMI2 RNF10 RNF11 RNF111 RNF123 RNF14 RNF170 RNF2 RNF20 ROBO1 ROCK2 RPA1 RPA2 RPF2 RPGRIP1L RPL10A RPL11 RPL13 RPL13A RPL14 RPL15 RPL17 RPL18 RPL18A RPL19 RPL21 RPL22 RPL23 RPL24 RPL28 RPL3 RPL30 RPL31 RPL32 RPL35A RPL37A RPL38 RPL39 RPL4 RPL5 RPL6 RPL7 RPL8 RPLP0 RPLP1 RPLP2 RPN1 RPS10 RPS11 RPS13 RPS14 RPS15 RPS16 RPS17 RPS18 RPS19 RPS20 RPS23 RPS24 RPS25 RPS27A RPS27L RPS28 RPS3 RPS4X RPS5 RPS6 RPS6KB1 RPS7 RPS8 RPS9 RPTOR RRBP1 RRM1 RRM2 RRN3 RRP12 RRP15 RRP1B RRP7A RRP8 RRP9 RRS1 RSL1D1 RSRC1 RTF1 RUVBL1 RUVBL2 RWDD1 RXRA RYR2 SAE1 SAMM50 SAR1B SART1 SART3 SBDS SCAF11 SCFD1 SCYL1 SCYL2 SEC11A SEC13 SEC22B SEC23A SEC24C SEC31A SEC61A1 SEH1L SEL1L SENP8 SET SETDB1 SETX SF1 SF3A1 SF3A3 SF3B1 SF3B2 SF3B3 SF3B4 SF3B5 SFPQ SGO1 SGPL1 SGTA SHCBP1 SHMT2 SHOC2 SHPRH SIN3A SIN3B SIRT1 SIRT2 SIX1 SKIC8 SKP1 SKP2 SLC1A2 SLC25A12 SLC25A13 SLC25A3 SLC25A31 SLC25A4 SLC25A5 SLC3A1 SLIT3 SLU7 SMARCA1 SMARCA2 SMARCA4 SMARCA5 SMARCB1 SMARCC1 SMARCC2 SMARCD1 SMARCD2 SMARCD3 SMARCE1 SMC1A SMC1B SMC2 SMC3 SMC4 SMC5 SMC6 SMU1 SMYD1 SNAP25 SND1 SNRNP200 SNRNP27 SNRNP40 SNRPA1 SNRPB SNRPC SNRPD1 SNRPD2 SNRPD3 SNRPE SNRPF SNRPG SNU13 SNW1 SOCS3 SOCS4 SOCS5 SOCS7 SOD1 SOD2 SOX2 SP3 SPC25 SPTLC1 SQOR SQSTM1 SRD5A3 SRP14 SRP19 SRP68 SRP72 SRR SRRM1 SRRM2 SRRT SRSF1 SRSF10 SRSF2 SRSF3 SRSF6 SS18 SS18L1 SSB SSBP1 SSRP1 STAG1 STAG2 STAM2 STIP1 STK11 STK38 STOML2 STRN3 STUB1 STX1A STX3 STX5 STX6 STX7 STX8 STXBP1 SUB1 SUDS3 SUFU SUGT1 SUMO1 SUN2 SUPT5H SURF4 SURF6 SUZ12 SVIL SYF2 SYMPK SYNCRIP SYVN1 TAB1 TAB3 TAF1 TAF10 TAF13 TAF1A TAF1B TAF5 TAF6 TARDBP TARS1 TBC1D22B TBCD TBK1 TBL1X TBL1XR1 TBL3 TBP TCEA1 TCP1 TDG TECR TELO2 TEX10 TFAP2A TFDP1 TFIP11 THOC2 THOP1 THRAP3 TIMELESS TIMM17B TIMM50 TIPIN TJP1 TLN1 TMCO1 TMED10 TMEM115 TMF1 TMOD3 TNPO1 TOMM20 TOMM40 TOMM70 TOP1 TOP2A TOP2B TOP3A TOPBP1 TPI1 TPM1 TPR TPT1 TRA2B TRAPPC1 TRAPPC2 TRAPPC3 TRAPPC4 TRAPPC5 TRIM25 TRIM63 TRIM67 TRIM71 TRIP12 TRIP13 TRRAP TSC2 TSEN2 TSEN34 TSG101 TSN TSNAX TSR1 TTC1 TTC27 TTC4 TTC7B TUBB3 TUBB4B TUBG1 TUBGCP2 TUBGCP3 TUBGCP4 TUBGCP5 TUBGCP6 TUFM TWF1 TXNL1 TYW1 U2AF1 U2AF2 U2SURP UBA1 UBA2 UBA3 UBB UBC UBE2I UBE2M UBE2N UBE2O UBE2V1 UBE3C UBQLN1 UBR5 UBTF UCHL3 UCHL5 UFD1 UGGT1 UHRF1 UIMC1 UMPS UPF1 UQCRB UQCRFS1 URB1 USF1 USO1 USP10 USP14 USP39 USP48 USP5 USP7 USP8 USP9X UTP14A UTP15 UTP18 UTP20 UTP3 UTP4 VAC14 VAMP7 VAMP8 VAPB VARS1 VBP1 VCP VDAC1 VDAC3 VDR VEZF1 VHL VPS11 VPS16 VPS18 VPS25 VPS26A VPS26B VPS28 VPS29 VPS33B VPS35 VPS36 VPS39 VPS41 VPS45 VPS4B VPS53 VPS72 VTA1 WAPL WARS1 WAS WASF1 WDR1 WDR18 WDR24 WDR26 WDR3 WDR33 WDR36 WDR37 WDR43 WDR46 WDR48 WDR5 WDR75 WDR82 WRAP53 WRAP73 WRNIP1 WSB1 XAB2 XDH XPA XPC XPNPEP1 XPNPEP3 XPO1 XPO4 XPO5 XPO7 XPOT XRCC5 XRCC6 XRN2 YAF2 YARS1 YARS2 YBX1 YBX2 YEATS4 YKT6 YWHAE ZBTB16 ZC3H15 ZC3HAV1 ZFAND2A ZFR ZNG1A ZW10
